Paper: PMC7042265 (part 3 of 3)
Source: Rummagene, which extracts columns of genes from supplementary tables. Genes are given as human symbols even where the study used another organism, and not in the table's order.

Column: 41467_2020_14483_MOESM5_ESM.xlsx-gi_eQTL_sup2-gene_ID
Caption: of 5%, we identified 19,156 separate significant eQTL signals (hereafter, eQTLs) genome-wide (Supplementary Data **2**)  Supplementary Data 2
Genes (280): ACAD8 ACP6 ACTR2 ACTR3B ADAMTS8 AMD1 ANXA5 APOC1 ASPDH ATP6V0B ATP6V1E1 ATP6V1G1 B4GALNT4 BCAS2 BCKDHB BIRC2 BLOC1S2 BTNL9 C1orf159 C20orf203 C2CD4C C3orf70 C9orf72 CACUL1 CAMLG CAPRIN2 CASP8 CBS CCDC82 CCNL2 CCNO CD276 CDV3 CERS4 CKAP2 CNGA4 COMMD6 COX7A1 CPAP CPEB4 CPT1C CRABP1 CSGALNACT2 CWC27 CYB561 CYB5A CYB5R1 DDX51 DENND10 DHODH DNAJB2 DNAJC15 DNAJC24 DPY19L3 DUSP3 DUSP7 DYNC2I1 EED EIF3CL ENDOD1 EPG5 ERCC3 FAM86B2 FBXL4 FCGRT FFAR2 FIGN FIGNL1 FOXRED2 FRA10AC1 GADD45GIP1 GAL3ST4 GARIN1A GATM GCLM GEMIN8 GFRA1 GJB1 GLRX3 GMPR GNPDA1 GOLGA6L4 GOLGA7 GRK4 GSTO2 GSTT2B GUCY1A1 GUK1 GZF1 HAUS5 HBA1 HBA2 HEMK2 HFE HLA-C HLA-DRB1 HTATIP2 IGFL4 IGSF5 IL17RB ILF3 IQCB1 IQCN JAKMIP1 JCAD KCTD5 KNSTRN LDLRAP1 LETMD1 LIG4 LRFN3 LY6G5C MAPDA MCUR1 MED21 METRN MISP3 MOBP MPHOSPH6 MRPL10 MRPL21 MRPS23 MSL1 MTG2 MTRF1 MYSM1 NAALAD2 NAPG NARS1 NBR1 NELFCD NEMP1 NHERF2 NHSL3 NMRK1 NOP10 NSL1 NSUN2 NUP85 NYAP1 OGDHL OPN4 OSBPL11 PANX2 PCIF1 PCM1 PDE6C PFDN4 PGRMC1 PGRMC2 PHLDA3 PI16 PIGT PIK3C3 PKM PLXNA3 POGLUT1 POLI POLR1A PPIP5K1 PPM1L PRRG3 PRSS37 PTGR3 PTPN12 PTPN13 QSOX2 RAB33B RAB9A RABIF RARS1 RASL10A RBM41 RBPJ RESP18 RMDN3 RNASE6 RNF141 RNF187 ROPN1B RPL24 RPL9 RPS26 RPS6KL1 RSPH3 RWDD2B SAAL1 SATL1 SCRG1 SEC13 SEC61B SELENBP1 SH2D5 SHISA4 SIGIRR SIGMAR1 SIRAL2 SIX4 SLC16A8 SLC25A1 SLC25A39 SLC2A8 SLC5A9 SLC9D1 SLFN5 SMC2 SMIM45 SNRNP200 SNX12 SNX19 SOX8 SP1 SPG21 SPOP SRD5A1 SRRT SRSF9 SSR3 SST STK32A STMN3 STMN4 SUDS3 SUSD6 TAF1B TATDN3 TCEAL4 TDRP THNSL2 TMEM160 TMEM201 TMEM235 TMEM39A TNS3 TOR1A TPM2 TPRG1L TPRKB TPSAB1 TRIM35 TRIM44 TRIM66 TRIM69 TRIM8 TRMT61A TSPAN11 TTF1 TXNDC15 UBALD2 UBQLN4 ULK3 UNC50 UPP1 USPL1 VAPB VPS28 VPS45 WDR73 WDSUB1 YBEY ZBTB33 ZDHHC21 ZFP82 ZNF14 ZNF211 ZNF221 ZNF266 ZNF320 ZNF391 ZNF471 ZNF496 ZNF554 ZNF614 ZNF622 ZNF669 ZNF736 ZNF784 ZNF865 ZRSR2 ZSCAN23

Column: 41467_2020_14483_MOESM5_ESM.xlsx-gi_eQTL_sup2-gene_symbol
Caption: of 5%, we identified 19,156 separate significant eQTL signals (hereafter, eQTLs) genome-wide (Supplementary Data **2**)  Supplementary Data 2
Genes (284): ACAD8 ACP6 ACTR2 ACTR3B ADAMTS8 AMD1 ANXA5 APOC1 ASPDH ATP6V0B ATP6V1E1 ATP6V1G1 B4GALNT4 BCAS2 BCKDHB BIRC2 BLOC1S2 BTNL9 C1orf159 C20orf203 C2CD4C C3orf70 C9orf72 CACUL1 CAMLG CAPRIN2 CASP8 CBS CCDC82 CCNL2 CCNO CD276 CDV3 CERS4 CKAP2 CNGA4 COMMD6 COX7A1 CPAP CPEB4 CPT1C CRABP1 CSGALNACT2 CWC27 CYB561 CYB5A CYB5R1 DDX51 DENND10 DHODH DNAJB2 DNAJC15 DNAJC24 DPY19L3 DUSP3 DUSP7 DYNC2I1 EED EIF3CL ENDOD1 EPG5 ERCC3 FAM86B2 FBXL4 FCGRT FFAR2 FIGN FIGNL1 FOXRED2 FRA10AC1 GADD45GIP1 GAL3ST4 GARIN1A GATM GCLM GEMIN8 GFRA1 GJB1 GLRX3 GMPR GNPDA1 GOLGA6L4 GOLGA7 GRK4 GSTO2 GSTT1 GSTT2B GUCY1A1 GUK1 GZF1 HAUS5 HBA1 HBA2 HEMK2 HFE HLA-C HLA-DRB1 HTATIP2 IGFL4 IGSF5 IL17RB ILF3 IQCB1 IQCN JAKMIP1 JCAD KCTD5 KNSTRN LDLRAP1 LETMD1 LIG4 LRFN3 LY6G5C MAPDA MCUR1 MED21 METRN MOBP MPHOSPH6 MRPL10 MRPL21 MRPL45 MRPS21 MRPS23 MSL1 MTG2 MTRF1 MYSM1 NAALAD2 NAPG NARS1 NBR1 NELFCD NEMP1 NHERF2 NHSL3 NMRK1 NOP10 NSL1 NSUN2 NUP85 NYAP1 OGDHL OPN4 OSBPL11 PANX2 PCIF1 PCM1 PDE6C PFDN4 PGRMC1 PGRMC2 PHLDA3 PI16 PIGT PIK3C3 PKM PLXNA3 POGLUT1 POLI POLR1A PPIP5K1 PPM1L PRRG3 PRSS37 PTGR3 PTPN12 PTPN13 PTPN20 QSOX2 RAB33B RAB9A RABIF RARS1 RASL10A RBM41 RBPJ RESP18 RMDN3 RNASE6 RNF141 RNF187 ROPN1B RPL24 RPL9 RPS26 RPS6KL1 RSPH3 RWDD2B SAAL1 SATL1 SCRG1 SEC13 SEC61B SELENBP1 SH2D5 SHISA4 SIGIRR SIGMAR1 SIRAL2 SIX4 SLC16A8 SLC25A1 SLC25A39 SLC2A8 SLC5A9 SLC9D1 SLFN5 SMC2 SMIM45 SNRNP200 SNX12 SNX19 SOX8 SP1 SPG21 SPOP SRD5A1 SRRT SRSF9 SSR3 SST STK32A STMN3 STMN4 SUDS3 SUSD6 TAF1B TATDN3 TCEAL4 TDRP THNSL2 TMEM160 TMEM201 TMEM235 TMEM39A TNS3 TOR1A TPM2 TPRG1L TPRKB TPSAB1 TRIM35 TRIM44 TRIM66 TRIM69 TRIM8 TRMT61A TSPAN11 TTF1 TUBGCP5 TXNDC15 UBALD2 UBQLN4 ULK3 UNC50 UPP1 USPL1 VAPB VPS28 VPS45 WDR73 WDSUB1 YBEY ZBTB33 ZDHHC21 ZFP82 ZNF14 ZNF211 ZNF221 ZNF266 ZNF320 ZNF391 ZNF471 ZNF496 ZNF554 ZNF614 ZNF622 ZNF669 ZNF736 ZNF784 ZNF865 ZRSR2 ZSCAN23
